Gene lists read by software from the paper's tables and supplementary files (Rummagene). Names were converted to human gene symbols, whatever the organism studied; row order is not kept.

Genes (27): ID1, SLC1A1, SLC1A2, SLC1A3, SLC1A4, SLC1A5, SLC36A1, SLC36A2, SLC36A4, SLC38A1, SLC38A2, SLC38A5, SLC38A6, SLC38A7, SLC38A9, SLC3A2, SLC43A1, SLC43A2, SLC43A3, SLC6A14, SLC6A9, SLC7A1, SLC7A11, SLC7A2, SLC7A5, SLC7A6, SLC7A8
Column: pnas.1818521116.sd01.xlsx-BT20-Unnamed_0; pnas.1818521116.sd01.xlsx-BT474-Unnamed_0; pnas.1818521116.sd01.xlsx-MDA-MB-468-Unnamed_0; pnas.1818521116.sd01.xlsx-SKBR3-Unnamed_0; pnas.1818521116.sd01.xlsx-MCF7-Unnamed_0; and 5 more

Paper: PMC6589752
